Paper: PMC1523211
Gene lists read by software from the paper's tables and supplementary files (Rummagene). Names were converted to human gene symbols, whatever the organism studied; row order is not kept.

Column: 1471-2164-7-103-S10.xls-table_EB_TCS03-GO_table-GeneSymbol
Caption: results are shown in Supplementary Tables S4 [see Additional file 9] and S5 [see **Additional file 10**]  Additional File 10Supplementary Table S5 (Supplementary Table S5 GO terms of each domain in EB.xls). Gene Ontology terms associated with each coexpression chromosomal domains identified in EB (Fisher P ≤ 0.05)  Click here for file
Genes (418): ABCB6, ABHD12, ACAP3, ACHE, ACOX2, ADAM28, ADISSP, AIP, AKR1C4, ALYREF, ANAPC11, ANXA6, ARPC3, ART4, ARV1, ASIC4, ASPSCR1, ATP2A2, ATP6V0E2, AURKAIP1, AURKB, B4GALNT1, BAK1, BBLN, BEST2, BEX3, BLCAP, BLOC1S1, BOP1, BRAF, BSCL2, BZW2, CABP2, CALML3, CAPS, CASKIN2, CCDC85B, CCT3, CDH17, CDK17, CENPB, CENPM, CHRM1, CHST12, CIP2A, CIZ1, CLDN6, CLEC11A, CLEC5A, CLP1, CMTM6, CMTM7, CNPPD1, COG6, COL5A3, COQ4, CORO1B, COX8A, CPNE1, CRYBB2, CRYBB3, CTNNBL1, CYB5R4, DAAM1, DACT1, DCTN4, DDX52, DEFB119, DENND4A, DES, DGAT1, DHRS7, DMAP1, DNAJB2, DNM1, DNPEP, DSN1, EGLN1, EIF3B, EIF3G, EIF6, ELOVL5, ELP4, EPS15, ERAL1, ERCC1, ERCC2, ETFB, EXOC3L2, EXOC4, EXOC8, FABP3, FAM216A, FANCD2, FARSA, FERMT3, FGF17, FIBP, FKBP2, FLOT2, FOSB, FSD1, FUT6, FYRD1, GAL, GALR2, GDI2, GEMIN7, GET3, GIGYF1, GIPR, GIT2, GLE1, GLTP, GNGT2, GOLGA2, GPC3, GPC4, GPR42, GPX3, GRK3, GRM4, GSTP1, H1-2, H1-3, H1-4, H1-5, H2AC13, H2AC14, H2AC16, H2AC7, H2AC8, H2BC14, H2BC9, H3-3B, H3C10, H3C11, H3C4, H3C6, H3C7, H4C11, H4C3, H4C4, H4C7, HADHB, HAMP, HGS, HMGA1, HMOX1, HOXB2, HPRT1, HS6ST2, HSPA4, HSPBP1, ICAM1, ID1, IER3, IGDCC4, IKBKE, IL11, IL19, IL20, INHA, INSL3, ISG15, ITPA, ITPR3, JAGN1, JAK3, JKAMP, JOSD2, JPT1, KBTBD7, KCNC4, KCND1, KCNK1, KCNK4, KCTD14, KDM2A, KIF2C, KLC3, KPTN, KRT13, KRT14, KRT15, KRT17, KRT35, KRT38, KRTAP17-1, KRTAP19-4, KRTAP19-5, KRTAP6-1, KRTAP9-4, L3MBTL3, LEMD2, LGALS12, LHFPL6, LTA4H, MAN2B1, MANBAL, MAP2K1, MAP2K7, MAPKAPK2, MATK, MDGA1, MGP, MLN, MRPL12, MRPL20, MRPL21, MRPL38, MRPL4, MRPL40, MRPL58, MRPS34, MT1F, MT1G, MT1H, MTCL2, MTERF3, MTRF1, MUC17, MYH8, MYL9, NCOA5, NDUFA11, NEDD1, NELFB, NMRK2, NOSIP, NOXA1, NPLOC4, NRDC, NT5C, NUDT1, NUDT16L1, NUDT3, NUDT8, NUP160, NXF1, ODF2, OLFM2, OPA3, OR12D2, OR12D3, OR1A1, OR1A2, OR2G3, OR2H1, OR2H2, OR3A1, OSBPL1A, P2RY11, PAK1, PANX3, PAPPA2, PCIF1, PCNX4, PCYT2, PDE6G, PFAS, PFN2, PGLYRP3, PHB1, PHF3, PHF5A, PHF6, PIN1, PIPOX, PLCB3, PLXND1, PNKP, POLR1G, PPAN, PPP1CA, PPP1R12C, PPP2CA, PQBP1, PRDX2, PRDX4, PRG2, PRPS1L1, PRSS35, PTGES2, PTPRCAP, PTPRH, PTPRN, RAB11A, RAB1A, RAD9A, RAD9B, RAE1, RARRES2, RBL1, RCE1, RDH8, RECQL5, RERG, RHOD, RNASEH2A, RNF146, ROMO1, ROR2, RPL13A, RPS11, RPS28, RPS6KB2, RSPH6A, RWDD3, S100A2, S100A3, S100A4, S100A6, S1PR2, SAP30BP, SAT1, SCAND1, SCO1, SDF4, SELENOT, SEPHS1, SEZ6, SEZ6L, SIRT6, SIRT7, SLC22A8, SLC23A3, SLC24A1, SLC25A10, SLC25A15, SLC25A2, SLC25A37, SLC34A3, SLC35A2, SLC35A3, SLC36A4, SLC39A3, SLC40A1, SLC5A5, SLIRP, SMG5, SMS, SNRNP40, SNRPD2, SNRPD3, SNRPF, SNU13, SNX8, SPEG, SPO11, SRC, ST3GAL4, STAP2, STC1, STIP1, STRAP, STX5, SUV39H1, SYAP1, SYMPK, SYNCRIP, TAS2R3, TCEAL1, TDP1, TFE3, TGM2, TIMM17B, TMEM147, TMEM200A, TMPO, TMSB4Y, TNFRSF10A, TNFRSF18, TNIP1, TNN, TNPO2, TNRC6A, TPD52L1, TRAF4, TRAPPC3, TRIM58, TRIP6, TRMT11, TRUB2, TSACC, TSNAX, TUBA4A, UBE2L3, UBE2S, UBXN6, UFM1, UQCC1, UQCC2, UQCRB, URM1, USP39, VASP, VPS28, VPS29, VSTM2L, WBP11, WBP4, WDR83OS, ZACN, ZCCHC17, ZDHHC5, ZFP36L1, ZNF157, ZNF160, ZNF175, ZNF300, ZNF317, ZNF335, ZNF430, ZNF431, ZNF492, ZNF91, ZSCAN25

Column: 1471-2164-7-103.nxml--Gene
Caption: represent distinct and reproducible structure of extended and compacted regions on the chromosome. Table **3**  ES – signature genes and coexpression with the neighboring genes. The genes in domains are arranged as they are on the chromosome from 5' to 3'FOXD3TDGF1SOX2ABCG2LIFRIL6STOCT3/4CER1TLE1NODALUTF1FGF4NANOGSTAT3ERAS
Genes (14): ABCG2, CER1, CRIPTO, ERAS, FGF4, FOXD3, IL6ST, LIFR, NANOG, NODAL, SOX2, STAT3, TLE1, UTF1

Column: 1471-2164-7-103-S9.xls-table_ES_TCS03-GO_table-GeneSymbol
Caption: using the Fisher's exact test. The results are shown in Supplementary Tables S4 [see **Additional file 9**]  Additional File 9Supplementary Table S4 (Supplementary Table S4 GO terms of each domain in ES.xls). Gene Ontology terms associated with each coexpression chromosomal domains identified in ES (Fisher P ≤ 0.05)  Click here for file
Genes (161): ABCA3, ABCD3, ACTB, AIMP1, AKR1C1, ALDH3A2, ALYREF, AP1M2, ARHGDIA, ARRDC2, ATP1B4, ATP5PB, B9D1, BAZ1A, BCKDK, BEX3, BNIP1, CA2, CAPN1, CARM1, CDC42EP2, CEND1, CHMP1B, COX11, CPSF1, CRADD, CREBBP, CSRP2, CUL4B, DDX3Y, DKK2, DNM2, DRD4, E4F1, EAPP, EIF5A, ELL2, ERBIN, FABP4, FABP5, FAM217A, FARSA, FKBP3, FLRT2, FRMD8, FUS, GATAD2A, GCLM, GCNT2, GPAA1, GULP1, H3C6, H4C3, H4C4, HEY1, HIRIP3, HIVEP1, HLA-DRB5, HNF4G, HSPE1, IFITM3, ILF3, ING1, IPO11, ITGA2, KCNN4, KDM5D, KIFC2, KISS1R, KRT14, KRT15, KRT16, KRT35, KRT36, KRT38, LARGE2, LTB4R, LTBP3, MAP2K2, MED16, METAP2, MOCS2, MORF4L2, MPI, MRPL42, MRPS28, NAP1L1, NDUFA12, NDUFS4, NEDD9, NEIL1, NKX2-5, NLGN4Y, NPAT, NRCAM, NTHL1, NUDC, OPLAH, P4HB, PARD6A, PCF11, PCYT2, PEX16, PEX2, PHLDA1, PKD1, PLA2G12B, PLAUR, PLSCR3, POLA2, PPA2, PRPF39, PTBP1, QPRT, QTRT1, RASSF7, REXO4, RMDN1, S1PR5, SCAMP5, SDCBP, SF3B3, SFXN4, SIRT6, SLC25A10, SLC44A2, SLN, SMARCA4, SNX6, SOCS2, SOX15, SPAG5, STAT3, STMN2, SYVN1, TAF9, TALDO1, TAP1, TCEAL1, TFB2M, TIGD5, TMEM14B, TMEM14C, TNFRSF11B, TOGARAM1, TONSL, TOP1MT, TRAF7, TSC2, TSPAN4, TSSK6, TUFM, UBE2N, USP9Y, UTY, VCY, VEZT, ZC2HC1A, ZER1, ZFTRAF1, ZZZ3
